Gene lists read by software from the paper's tables and supplementary files (Rummagene). Names were converted to human gene symbols, whatever the organism studied; row order is not kept.

Genes (32): MAPT, SYNPO2, CCT5, PRPF40A, TCP1, DCTN2, DCTN6, CCT4, PDCL3, DCTN1, MTA1, VEZT, CCT8, CCT6A, CCT2, CAPZA1, CAPZA2, CCT3, POLR3B, OBSCN, DCTN3, DCTN4, SNCA, DCTN5, SVIL, CAPZB, KCNMA1, ACTR1A, MTNR1A, ATXN1, YWHAH, ACTR10
Column: mbc-31-1289.nxml--Gene
Caption: was identified as one of the 32 total proteins interacting with Arp1 (ACTR1B) (https://thebiogrid.org/230579/summary/mus-musculus/actr1b.html) (**Table 4**)  A list of the 32 unique interactors of ACTR1B (Arp1 actin-related protein 1B)MTNR1ASNCACCT8ATXN1SYNPO2DCTN5OBSCNPDCL3ACTR10POLR3BPRPF40AVEZTDCTN4CCT5DCTN3DCTN6KCNMA1CCT2CCT4DCTN2ACTR1AMTA1YWHAHCCT3TCP1SVILDCTN1CCT6ACAPZBCAPZA2CAPZA1MAPT

Paper: PMC7353152
